Paper: PMC12742726
Source: Rummagene, which extracts columns of genes from supplementary tables. Genes are given as human symbols even where the study used another organism, and not in the table's order.

Column: pone.0338443.s004.xlsx-Sheet1-IL2
Genes (380): ABCB1, ABCG2, ACE, ACE2, ACHE, ADA, ADAM17, ADAMTS4, ADAMTS5, ADORA2A, ADORA2B, ADORA3, ADRB2, AGTR1, AGTR2, AHR, AKT1, ALB, ALDH2, ALOX12, ALOX15, ALOX5, ALOX5AP, ALPL, AOC3, APEX1, APP, AR, ARG1, ATM, ATP12A, AXL, BCL2, BCL2L1, BDKRB1, BIRC2, BIRC3, BRAF, BRD4, BTK, C3AR1, C5AR1, CA2, CASP1, CASP3, CASP6, CASP7, CASP8, CASR, CCND1, CCR1, CCR2, CCR3, CCR4, CCR5, CCR8, CD274, CD38, CD81, CDK4, CDK9, CETP, CFTR, CHEK2, CHRM3, CHRNA7, CMA1, CNR1, CNR2, COMT, CPA1, CPB2, CPT2, CREBBP, CRHR1, CSF1R, CTNNB1, CTRC, CTSB, CTSC, CTSG, CTSL, CTSS, CXCL8, CXCR1, CXCR2, CXCR3, CXCR4, CYP19A1, CYP1A1, CYP1A2, CYP1B1, CYP27B1, CYP2C19, CYP2D6, CYP3A4, DAPK1, DHFR, DNMT1, DPP4, DUSP1, ECE1, EDNRA, EDNRB, EGFR, EGLN3, ELANE, ENPP2, EP300, EPHB2, EPHX1, EPHX2, ERAP2, ERBB2, ESR1, ESR2, F10, F11, F2, F2R, F2RL1, F3, F7, FABP2, FABP4, FABP5, FASN, FCER2, FFAR4, FGF1, FGF2, FGFR1, FLT1, FLT4, FPR1, FTO, FURIN, FUT7, FYN, G6PD, GAPDH, GCG, GCLC, GPBAR1, GPR35, GRB2, GRK1, GSK3B, GSTM1, GSTP1, GUSB, HDAC1, HDAC2, HDAC4, HIF1A, HK1, HLA-A, HMGCR, HMOX1, HPSE, HRH1, HRH4, HSD11B1, HSP90AA1, HSP90AB1, HSPA1A, HSPA5, HSPA8, HTR1A, HTR3A, IDO1, IGF1R, IGFBP1, IGFBP3, IKBKB, IKBKE, IL1B, IL6, IRAK4, ITGA2, ITGA2B, ITGA4, ITGAL, ITGAV, ITGB1, ITK, JAK1, JAK2, JAK3, JUN, KCNJ11, KCNN4, KDM6B, KDR, KEAP1, KIT, LCK, LDHA, LGALS1, LGALS3, LGALS8, LGALS9, LIPC, LIPG, LPAR1, LRRK2, LTA4H, LTB4R, LYN, MALT1, MAP3K14, MAP3K8, MAPK1, MAPK14, MAPK3, MAPK8, MAPKAPK2, MAPT, MB, MC1R, MCL1, MERTK, MET, MIF, MME, MMEL1, MMP1, MMP10, MMP12, MMP13, MMP14, MMP2, MMP3, MMP7, MMP8, MMP9, MPEG1, MPO, MTOR, MYLK, NAMPT, NFE2L2, NFKB1, NGFR, NLRP3, NOD2, NOS1, NOS2, NOS3, NOX4, NPPA, NQO1, NR0B2, NR1H2, NR1H3, NR1H4, NR1I2, NR1I3, NR3C1, NR3C2, NR4A1, NRAS, NTRK1, ODC1, OPRM1, P2RX3, P2RX7, P2RY2, PARP1, PDE3B, PDE4A, PDE5A, PDE7A, PDGFRA, PDGFRB, PDK1, PGF, PGR, PIK3CA, PIK3CB, PIK3CD, PIK3CG, PIK3R1, PIN1, PLA2G10, PLA2G2A, PLA2G4A, PLAT, PLAU, PLCG2, PLEC, PLG, POLA1, PON1, PPARA, PPARD, PPARG, PPIA, PPP1CA, PREP, PRKACA, PRKCA, PRKCD, PRKCQ, PRKCZ, PRSS1, PSEN1, PTGDR, PTGDR2, PTGER2, PTGER3, PTGER4, PTGES, PTGES2, PTGFR, PTGS1, PTGS2, PTK2, PTK2B, PTPN1, PTPN11, PTPN2, PTPN22, PTPN6, PTPRC, RARB, RBP4, RELA, REN, RET, RHOA, RORA, RORC, S1PR1, SCD, SELE, SELL, SELP, SERPINA6, SERPINE1, SHBG, SLC10A1, SLC10A2, SLC15A1, SLC37A4, SLC5A2, SLC6A4, SNCA, SOAT1, SPHK1, SRC, STAT1, STAT3, STAT6, SYK, TACR1, TBK1, TBXA2R, TEK, TERT, TGFBR1, TGM2, TKT, TLR4, TLR9, TNF, TP53, TPMT, TRPA1, TRPM8, TRPV1, TRPV4, TTR, TYK2, TYR, VCAM1, VDR, VEGFA, XDH, XIAP

Column: pone.0338443.s005.xlsx-Sheet1-ACE
Genes (131): ACE2, AGTR1, AKT1, ALB, APP, AR, ATM, BCL2, BRAF, BTK, CASP1, CASP3, CASP8, CCND1, CCR1, CCR2, CCR5, CD274, CDK4, CREBBP, CSF1R, CTNNB1, CTSB, CTSL, CTSS, CXCL8, CXCR1, CXCR2, CXCR3, CXCR4, CYP19A1, CYP1A1, CYP1A2, CYP3A4, DPP4, EGFR, EP300, ERBB2, ESR1, ESR2, F2, F2R, F3, FASN, FGF1, FGF2, FURIN, FYN, G6PD, GAPDH, GCG, GRB2, GSK3B, HIF1A, HMGCR, HMOX1, HSP90AA1, HSP90AB1, HSPA1A, HSPA5, HSPA8, IDO1, IGF1R, IKBKB, IL1B, IL2, IL6, ITGA2, ITGB1, JAK1, JAK2, JAK3, JUN, KDR, KEAP1, KIT, LCK, LDHA, LGALS3, MAPK1, MAPK14, MAPK3, MMP2, MMP9, MPO, NFE2L2, NFKB1, NGFR, NQO1, NR3C1, NRAS, PDGFRB, PGR, PIK3CA, PIK3R1, PLA2G4A, PLAT, PLAU, PLG, PPARA, PPARG, PRKACA, PRKCA, PRKCD, PTGS1, PTGS2, PTK2, PTPN11, RELA, REN, RHOA, SELE, SELL, SELP, SERPINE1, SNCA, SRC, STAT1, STAT3, STAT6, SYK, TGFBR1, TLR4, TLR9, TNF, TP53, TYK2, VCAM1, VEGFA, XDH, XIAP
